Paper: PMC12050653
Gene lists read by software from the paper's tables and supplementary files (Rummagene). Names were converted to human gene symbols, whatever the organism studied; row order is not kept.

Column: SRT-31-e70164.nxml-TABLE_3-Gene
Genes (14): HMMR, CD44, ELN, CXCL8, HAS2, AKT1, HAS1, FN1, FGF2, MAPK1, EGF, HAS3, TNF, VEGFA
